Source: Rummagene, which extracts columns of genes from supplementary tables. Genes are given as human symbols even where the study used another organism, and not in the table's order.

Genes (545): TEKT3, PAXX, ZNF679, HMGA2, C1orf94, MC1R, ARSD, EGLN2, ANKRD60, FKBP5, PRR7, GARNL3, MIDN, RGS20, TNFSF11, GNA14, SPATA13, COL2A1, KCP, GPR22, ZFPM1, FOS, CALCR, NUDT14, PPP1R18, PRR18, WEE1, SHANK2, ACOT7, SMIM20, SMOC2, MAZ, PXYLP1, ARHGEF7, CGNL1, CD151, BCOR, EMID1, EPCAM, APC2, PTGER3, GBX1, PIK3R1, VWCE, CYP26A1, SPAG5, PTPA, SNTB1, UGT3A2, ACAP3, WDR86, USH1G, PALD1, FUOM, DUOX1, MCF2, PNMT, HOOK1, OSMR, WTIP, CDC42BPG, ZFP36, GRB14, MMP28, LIMD2, SLC39A13, EVA1A, ZIC4, ANXA2, LHX2, ABCB7, GPRC5C, MATN1, CDCA7L, PRR5L, TMEM61, DLL4, SYT2, DCTN1, BIRC5, ANXA3, PROM1, KIF7, KLF6, NGFR, DNAJA4, IP6K2, IRAG2, PRDM16, ARHGAP21, CHD2, ESAM, PRELP, RIMS2, CR1, C9orf50, TNFRSF18, KRT222, MSL3, FAM184B, ARTN, FOSL1, NKPD1, GPR156, EPHA8, BIK, NXNL2, EPPK1, HCRTR1, EFS, CHAD, MUC3A, SEMA3G, EGFLAM, CDC42BPA, ASCL2, CHST14, HBA1, LRRTM2, SH2D2A, ARC, GFRA2, CFTR, TUBB3, ADAMTS18, BDKRB2, CRIP2, NXPH4, PLEKHA7, UHRF1, MIXL1, APOC1, WNT11, CCDC137, F2R, EDNRA, CSRNP3, MXD3, B4GALT2, CMTM3, BEAN1, FAM20A, PTGDS, SMIM18, LOXL2, DMD, GLIPR1, ALG14, CTNNA1, TDO2, AGTR1, AJM1, IL17RB, APCDD1L, RGS19, ABTB2, SLC16A12, SPSB4, GPC3, ART5, ZC3H15, CHTF18, LAMC3, INSYN2B, LOXL4, CASZ1, PRKD2, DMC1, DMTN, SLC75A1, MXRA8, ANKMY1, PRKAR1B, NR4A2, UPK3A, FAAP20, ZBTB46, IL17RA, B3GNT6, FAM3B, BRICD5, ALKAL2, MYD88, ACTG1, CARTPT, VGLL4, CMTM7, EBF4, VWA2, TDRD5, FAM20C, GDNF, SCNN1B, GPR25, RBFOX1, COX6B2, PRR29, NOS3, DHRS3, LMO3, ETV4, NLGN1, PTH2R, TP53I11, MSANTD1, CDH3, SLC12A9, DNAJC22, ZFR2, SCN2A, PIK3AP1, NTRK3, PLAGL1, EPHB4, NFATC1, FN1, CRISP2, CDC14A, KRT8, ADRA1D, C6orf141, PLPP4, IL17RD, ECE1, VEGFC, SYK, CALHM6, LHFPL3, SNRPN, TEKTL1, ANK3, SUN1, PLXNB1, CA12, TSKU, TIAM1, LENG9, STC2, F7, NIBAN1, GYG2, PITPNM2, IRF4, PLAC9, PHPT1, NEUROG2, SLC38A3, KCTD4, MRTFA, DDIT4L, STEAP4, NOTUM, CLASP1, COL5A1, HBM, METRNL, IRF5, MFSD2B, ZNF276, HR, LRRC56, CHST8, OTOP2, MPG, CEP97, ST7L, PRPH, ALDH1A3, SPON1, B3GALT2, DTNA, EPS8, CYP1A1, SLC6A2, DLX3, CPEB3, PRLR, PROC, SHISA3, DSG2, GTPBP3, PRKD3, ARID4A, ERFE, ADPRH, EGLN3, PDZRN3, HSPA1L, FAM181A, ARHGAP27, SCN3A, TIMP3, DNAJB4, ABCB4, SLC18A2, RAMP3, CDH1, RSPO4, BACH1, PSTPIP2, NECTIN2, CCNJL, PIDD1, RARG, KREMEN2, LITAF, SPAG4, SLC17A7, NFATC4, UNC93B1, CAMK2B, RARA, ANKRD34B, MED24, SLC67A1, LGI1, PITPNM1, PCLAF, CORO1A, HBA2, PRSS27, VAV2, MMP11, PHETA2, WNT4, ADTRP, RAB26, LRP2, HDAC4, DYDC1, MYBL2, GNG11, MYO1C, ATP12A, SLC9A9, RBM20, EYA2, RAB38, CIMAP1B, MRPS18B, NFKB2, FAM114A1, LRTM2, GFRA1, RAB20, ANGPTL6, IPCEF1, CHP2, DYDC2, ITGB4, COX7B, E2F8, RGCC, FAM174C, ROBO3, AR, SHCBP1L, CPM, BRSK2, HOMER3, OPRL1, CPNE7, PLCB2, CREB3L1, FLRT3, GGTA1, ALOX5, NMU, STON1, NRG1, ECHDC3, TTYH1, TBXT, PRKACB, PRDM14, ARVCF, RAB42, ALOX12B, FHIP1A, SALL4, TMSB15A, WNT7B, WNT5B, ALPL, SRPK2, SPTLC3, NODAL, LVRN, PPP1R3B, IDUA, TNFRSF10C, PRR5, PLEKHA5, CLEC18A, TUBA1C, GAL, CD34, TRIM58, SLC5A8, TNC, PTGER2, RASIP1, SLC52A1, LYPD1, POMC, MATN3, HSPA4L, RPL18A, SLC5A2, ANGPTL5, PPFIA2, BID, ALOX12, OARD1, DNAH11, ARHGAP11B, PRKCH, CAVIN1, STAMBPL1, BOK, PRRX2, RASGRP2, MALL, ARNT2, PRTG, MAP4K2, NIPAL4, CYP24A1, PPP1R13L, NAPA, TSHR, PRDM6, STK33, SIGIRR, THSD1, NOL3, PNCK, LAMA1, TNRC18, NR0B1, MDFI, PYCR1, GPRC5A, BMP7, LRRC32, CHMP2A, SPHK1, MT1F, ADGRG6, COL25A1, LMO7, HAPLN1, OMG, RAPGEF6, PPP1R3G, FOXP2, AKAP6, PIEZO1, CYP26B1, CRYBA2, TGFA, BLM, PNPLA3, FADS1, EPHA2, MKNK2, CHRNB1, CHM, TMEM163, PAX6, ELL3, STON1-GTF2A1L, PROKR1, RRM2, ARHGDIA, ACTB, DUX4, OSBPL8, MXRA5, INSYN2A, BTBD3, HPCA, TAMALIN, CFAP410, LHCGR, LTBP3, CGB7, HDAC5, TSPAN3, PRCD, P2RY1, PDE1A, TERT, MMP2, CRYGN, SLC43A3, LEPR, LGI2, ACSF2, PLAU, KIAA0040, PDE4D, MAFF, SLC22A16, SLCO5A1, SMAGP, NPTX1, PXDN, SH2D4A, TLE5, WFDC2, POLR2K, COL13A1, GYPC, DNAJC12, UQCRB, SPON2, TNNT1, CXCL6, RHPN2, ARHGAP24, RPGRIP1, MLH1, SCN5A, LRAT, MAP2K4, RAC3, LTBP4, SYNE4, KCNMB2, MTUS1, PLD2, GRIN3B, HAS3, COL9A2, PHLDA2, SACK1H, CPNE2, CHN1, MASP1, PPIC, GRIP1, UBE2V1, HES4, RAI14
Column: pone.0144398.s008.xlsx-TableS3-gene_symbol
Caption: higher H3K4me3 signal in HD and 616 genes with significantly higher H3K4me3 in controls (**S3 Table**)  List of 720 genes with differential H3K4me3 signal in the promoter regions.SE: Standard error.(XLSX)  Click here for additional data file

Genes (655): SLPI, GJB2, IL18, TFPI, APLNR, EVI2B, CD33, SLFN11, TIPE2, DOCK2, ECM2, GPR84, MOBP, CXCR4, MARVELD3, FGF2, GMPR, ANGPT1, ADAM28, SLA, REP15, DSP, HOXC8, DCDC2C, CXCR1, HOXA11, PLBD1, USP53, SLC16A9, SOST, SELL, RHBDF2, BTBD17, BAG3, PKP2, MARCO, KCNE4, FOXD2, NKX2-5, SIX1, MAS1, STOM, PERP, H1-7, AHNAK, PGPEP1L, MMP9, HOXD11, ITGA10, MT1G, IRF8, BDKRB1, TFEC, FCGR3B, SMTNL2, SYT2, KRT5, KCNN3, C7, CXCL1, GABRR2, MYLK2, MT1H, OLFML2A, ABCC4, OSMR, MYO1F, DSE, HLA-DRA, IGFBPL1, NPBWR2, RCAN3, PPP1R14A, TXNIP, ALX4, KLF15, SOCS3, TLR4, RANBP3L, HGF, GSTA1, PLA1A, CLIC6, SLC22A8, ADGRG2, FCN3, SIGLEC9, FMOD, CLEC2B, HOXA9, VNN1, HPGDS, NEDD4, DCN, CD84, PTGFR, FER1L6, IFITM3, LRRC25, CLDN16, PLEKHG4B, AJUBA, S100P, WDR49, ALDOB, OSR1, TEAD2, TIMP1, C1orf87, FRZB, CD86, FCGR3A, MFAP5, SLC6A20, PBOV1, KLHL6, SLC13A4, PRDM6, ANGPT2, GABRE, NFKBIA, C5AR1, PROK2, ELF4, LILRB2, RNASE2, CCR9, TLR1, MRC1, TMEM139, TMEM71, STRA6, NPHS1, HCLS1, NDNF, TMEM100, CASP4, CFI, SLC22A6, HLA-DQA1, AZGP1, UHRF1, BMP5, SCIN, HAMP, MT1X, HOXD10, IL17REL, CXCR2, CYBRD1, DNAH11, YAP1, SLC5A3, LBP, H2AC8, KIAA1210, SLC16A12, CLEC12A, HOXD9, LRRC3, CDC14A, IL2RG, GPR183, C1QB, CD8B2, H1-2, DSC3, S100A12, SMTN, HOXA10, S100A8, CD209, FFAR2, CYBB, CD163, SULT1B1, IL17RB, BATF, TRAPPC5, GSX1, HILPDA, VNN2, BCL2A1, HOXD1, TGFBR3, BCL6, IRAK3, EFNA4, ACKR3, TH, FTCDNL1, PCOLCE, FOXD4L1, NICOL1, LRG1, HOXC6, DDIT4, YBX3, KLHDC7A, CCL2, CFTR, TBX15, HCK, MGAM, SYTL4, SPATA19, C3AR1, TMEM125, GLDN, RAB20, P2RX2, IL1R2, HAND1, SCNN1A, SLC6A13, LILRA2, UROC1, KRT19, FCGR1A, HCRTR1, PLSCR4, RNASE6, ABCA1, CD14, PPEF1, KREMEN2, VSIG8, HSPA6, GLI2, LYZ, SERPINA3, EMP3, FGR, SLCO4A1, ANO2, CLEC5A, CLEC4E, TLDC2, IQGAP2, GJA1, HOXA13, PRRG4, KRT18, SPTLC3, ITGB2, CEACAM21, SNX20, FOLR3, TLX1, IL1R1, LDB3, C1R, SASH3, FMO2, RUNX1, OR1F1, OMD, HOXB5, AKR1C2, MS4A7, IGF2, CDC50B, LEPR, FEZF1, MPIG6B, LAIR1, TNFRSF10D, ZFP36L2, PSTPIP2, HLA-DRB1, GPCPD1, GEM, LAPTM5, CLEC1A, OLAH, HOXD8, HOXB7, ANGPTL5, PAQR6, MMP14, ADRA1D, HSPA1A, FOXC2, HK3, PYGL, H2BC5, FAM167B, DNAJC5G, HOXC13, PDX1, TUBB3, SLC26A2, LILRA6, RAB3B, KLK1, IL9, CLIC1, TLR8, MAT1A, TGIF1, MMP19, SRGN, KCNJ15, MILR1, KANK2, SECTM1, IL4R, FOXC1, COL1A2, SIGLEC8, SFRP2, NCF4, TMEM278, PITX1, ADTRP, CXCL5, S100A4, TLR5, OPALIN, FAM20A, C10orf105, HOXA5, FBLN1, GRAMD2B, NPY, POU4F1, FNDC11, FCER1G, VIM, ANPEP, F13A1, RIOX1, HOXC10, HLA-DMB, SCARA5, SLC52A3, RASGRP4, NPC1L1, ADH1C, CD180, CEMIP, SEMA3E, WNT6, CFAP47, FCAR, VCAM1, LMX1B, SIGLEC14, LCP1, PRKX, SEMA3D, SPMIP3, UCN2, MT1M, FGL2, S100A9, DNAAF3, NUPR1, CMTM5, PTPRH, EGFLAM, GPR34, CR1, GMNN, TMEM160, CCR1, BICDL2, RBM47, PPBP, KDR, GAS1, GPR4, SETSIP, PARVG, WWTR1, HOXD13, FCGBP, PIK3AP1, CCL26, FOXA1, PDK4, PRELP, MPZL2, INSRR, SLAMF6, EBI3, ANKRD33B, CASP1, POU4F2, MAFF, TP63, TRIP10, COL2A1, GPC3, ANG, KRT7, ANXA2, CST7, MSR1, ANXA3, GPD1, GPR171, EPHA2, ATP12A, MMRN1, KDF1, RNASE3, TEX15, CYP4B1, SLC22A2, DMRTC1B, WEE1, VAMP8, JCHAIN, PLAC8, SIRPB2, BPI, TIMM23B, TRIM5, CXCL6, FPR2, APOL4, MT1E, CEACAM3, MLPH, ABI3BP, TNFAIP3, EDN1, NOD2, SIX6, ADGRE1, GADD45B, COL6A3, TLR2, KLF5, MT2A, SLC6A3, C6orf118, SERPIND1, FCGR2C, CP, S100A11, RGS18, ALOX5AP, AGTR1, S100A7, XKR4, FCGR2A, C4B, TBX5, FBN3, C9orf152, CCR5, DAPP1, SLC11A1, OR7C1, ARHGAP42, NCF2, SCGB1D2, CDK2, HSD3B1, ZIC5, LILRA5, HTR2C, NUTM2A, UPK1B, EPCIP, TES, PIRT, MS4A4E, CPVL, LILRB5, BMP6, ZFP36, RGS1, AOX1, CEBPA, S100A10, FKBP5, PTPRC, PTGDR, ADAMTS4, ADAMTSL3, FPR1, EMP1, IL18R1, CLEC10A, TMT1B, OR7A5, HSPB1, PDGFD, SMAGP, GPX8, SLC26A7, C1QC, GYPC, DDIT4L, IL7R, SLC7A2, B3GNT8, FAM180B, TMEM236, COL1A1, ATOH8, MEOX2, HOXB9, MGP, ASB18, GPSM3, OLFML1, LRRN4CL, NID1, GAGE10, LCN6, GPR65, CEACAM4, ECEL1, TNFRSF12A, HK2, HSD11B2, CEBPD, ST6GALNAC2, DNASE1L3, SLC1A5, SLC4A11, AQP4, SRPX2, C2CD4D, MYOG, MNX1, QRFPR, DSC2, HOXA7, SCEL, TMEFF1, SLC5A5, LILRB3, HAND2, CYP4A11, MT1A, SIGLEC7, CCDC177, STX11, VENTX, C1QA, SLC38A2, CTSS, GJB1, TFAP2C, IL18RAP, ACADL, CRABP1, TNFRSF1B, SAMD11, MT1F, CYP3A5, FCER2, CRH, LY96, UGT3A2, MAP3K8, SHOX2, RIPOR3, ALOX15B, TPD52L1, MYBPH, SIX2, TLR7, MAP1LC3C, ADAMTS9, MS4A14, VSIG4, TWIST1, MCEMP1, ADH1B, IKZF1, THSD4, LYVE1, TSLP, TLR6, MSX1, FZD2, DIO3, TMEM171, ZFP57, TMEM238L, ZC2HC1B, CLDN7, PARD3, SLC2A5, WFIKKN2, JAML, DSG2, ZSCAN1, FYB1, GRAMD1C, GABRG3, KCNJ13, SLC39A12, CYP1B1, HIF3A, BNC2, C19orf33, STEAP4, TBXAS1, TNFAIP8, MRAP, TYROBP, DMBT1, HOXD12, SERPINA5, SST, FOXJ1, GLI1, ZFP36L1, TNFRSF11B, SYK, SAMSN1, APOBEC3A, PITX2, NT5C1A, CLEC7A, SLC5A1, CPZ, MFAP2, CD177, LCN10, GADL1, TUBAL3, AKR1C1, CSF2RB, SLC14A1, MS4A6A, ANKRD22, FCN1, CFH, OGN, SLC47A1, SERPINA1, FXYD3, IFITM2, CLEC4D, A2ML1, MS4A4A, LHX1, PDLIM1, ID3, CSF1R, FCGR2B, RHO, KCNH4, ZIC2, OTOS, BMP4, IFITM1
Column: pone.0144398.s007.xlsx-TableS2-gene_symbol
Caption: BA9 region of the prefrontal cortex. The list of all 961 DEGs is in **S2 Table**  List of 961 differentially expressed genes.SE: Standard error.(XLSX)  Click here for additional data file

Genes (649): BCL6, RASGRP4, STOM, DNAH11, HLA-DRB1, LBP, ITGB2, CLIC6, FKBP5, PROK2, ZFP36L1, SRPX2, CYP3A5, MOBP, PRDM6, HOXD1, GJB2, SLC7A2, CR1, TMEM278, PTPRH, ZFP36, PTGFR, PLEKHG4B, YBX3, AKR1C2, HOXD9, SCART1, HSD11B2, KCNN3, ZIC5, TLR7, CCL26, S100A12, GPC3, FEZF1, SAMD11, C10orf105, SLC22A6, RIPOR3, CXCR2, PGPEP1L, COL1A2, S100A9, TIPE2, FCER1G, ADRA1D, CCR9, DMRTC1B, SASH3, SCEL, OSMR, HOXC6, WNT6, ANXA3, HPGDS, HK2, HOXA10, SLC26A2, DNAAF3, SAMSN1, HOXC10, IL4R, ID3, C8orf90, ANKRD33B, S100P, KCNJ13, KLF5, MRAP, OLFML1, SMTN, MEOX2, HCRTR1, FOXJ1, BTBD17, GPR34, C6orf118, UROC1, CP, THSD4, STRA6, GADL1, DSG2, MFAP5, GABRE, PRRG4, YAP1, HAMP, A2ML1, TLR6, CRH, NFKBIA, SIRPB2, ANPEP, CCR1, CD177, F13A1, CPVL, SLC22A8, HOXD12, LILRA6, VNN2, FOXD2, KDF1, GADD45B, INSRR, SFRP2, GPR4, ABCA1, ACADL, XKR4, IGFBPL1, BDKRB1, C9orf152, TUBB3, TSLP, CLEC4E, ANO2, IL18RAP, SIGLEC7, TNFRSF10D, SCIN, UGT3A2, REP15, KIAA1210, CLDN7, SPATA19, LILRB3, P2RX2, HAND2, SLC4A11, LCN6, SHOX2, AJUBA, PARVG, ZSCAN1, IFITM1, TMEM238L, OMD, RBM47, FCAR, USP53, TNFRSF12A, NOD2, C1QB, GABRG3, LYZ, IKZF1, OR7A5, NKX2-5, DMBT1, ATP12A, VSIG4, PKP2, FOXC2, IL1R2, AGTR1, ST6GALNAC2, SLC11A1, EPHA2, CXCL1, FXYD3, HOXB7, HGF, SERPIND1, UPK1B, CLEC2B, TIMM23B, S100A4, BMP5, ALOX15B, MS4A4A, GYPC, SERPINA5, ZFP36L2, FCGR3A, H1-7, CD84, FER1L6, COL2A1, CYP4B1, TNFAIP8, RHBDF2, SLAMF6, MPIG6B, MGP, RNASE6, ADH1B, TMEM160, LMX1B, FMO2, ABI3BP, SIX2, FCN1, SELL, BMP4, OLFML2A, KLK1, SPTLC3, EPCIP, RHO, LDB3, IL1R1, GJB1, NDNF, GAGE10, SRGN, HSPA1A, TLR2, CCDC188, MFAP2, DDIT4, OPALIN, H1-2, TBXAS1, NCF4, SULT1B1, QRFPR, PBOV1, UCN2, CYBB, DSP, CLEC5A, LILRB5, DOCK2, NPC1L1, HSPB1, KDR, CXCR4, CLEC4D, TFEC, GEM, SLC1A5, FBN3, GPD1, ARHGAP42, VIM, LILRB2, GRAMD2B, CDC14A, SEMA3E, ANKRD22, FGL2, ASB18, KRT19, DNAJC5G, SYK, ZFP57, MAFF, POU4F1, FPR1, CD8B2, PTPRC, OGN, CXCR1, CDK2, IGF2, TBX5, MMP14, CFI, ANXA2, NICOL1, MSX1, PSTPIP2, PCOLCE, CYP4A11, SLC5A3, VCAM1, HLA-DMB, CRABP1, OR1F1, ABCC4, CEACAM21, SLC39A12, CFTR, FAM20A, MARCO, CXCL6, SLA, MGAM, CFH, MAT1A, OR7C1, MYOG, POU4F2, SLC6A3, HOXB9, ALDOB, ANGPT2, MARVELD3, BICDL2, SYT2, FNDC11, SYTL4, HILPDA, PDLIM1, HOXA9, EBI3, RCAN3, ANGPT1, IL2RG, FRZB, CEBPA, JAML, TMEM171, TUBAL3, MT2A, NPBWR2, TLR4, PITX2, CLEC1A, LILRA2, MSR1, LEPR, KANK2, AKR1C1, IL18R1, SIGLEC8, HAND1, CEMIP, DCDC2C, VAMP8, ADAMTSL3, EVI2B, TLR1, MT1G, FOXA1, C5AR1, SLC38A2, MT1A, PITX1, GMPR, FMOD, PDX1, MMP19, S100A8, DIO3, TGIF1, SIGLEC9, BAG3, HOXC8, SLC5A5, HCK, CMTM5, PIRT, TMEM71, FZD2, FOXD4L1, SLC5A1, TLDC2, HOXA7, SERPINA1, EMP3, IFITM3, FCGR1A, PPEF1, FFAR2, DSC3, LCP1, CD33, SLC2A5, TMEFF1, C4B, RAB3B, HLA-DRA, CLEC10A, PAQR6, CEACAM3, SLC13A4, DSC2, WFIKKN2, DSE, CYBRD1, SST, PYGL, CASP4, RAB20, SLC6A20, HCLS1, GPR65, ZC2HC1B, IL18, H2BC5, CEBPD, GLI2, AHNAK, MS4A4E, LYVE1, C2CD4D, GSX1, FCN3, KLF15, HOXD11, ANG, NT5C1A, NPY, TMEM139, SLFN11, HOXB5, MILR1, BMP6, BATF, SIGLEC14, IL9, TIMP1, MCEMP1, HOXA11, PLAC8, PIK3AP1, GABRR2, TGFBR3, IFITM2, CD163, SCARA5, GSTA1, S100A10, KCNH4, TP63, MYLK2, WEE1, RGS18, TBX15, HLA-DQA1, C7, GPR171, HOXD8, HOXA13, C1QA, SMTNL2, SLPI, PRKX, SLC6A13, CPZ, FGF2, NUTM2A, LAIR1, ADH1C, LILRA5, FCGR3B, S100A7, S100A11, TLR5, CYP1B1, SERPINA3, FAM180B, CASP1, TNFRSF1B, SLC16A9, PTGDR, SLC16A12, MYO1F, LRRC3, GAS1, PLBD1, SIX1, TRAPPC5, FOXC1, B3GNT8, C19orf33, TEAD2, CCL2, ADAMTS9, GRAMD1C, FTCDNL1, EFNA4, GMNN, HOXA5, KCNE4, DAPP1, TFPI, ALOX5AP, EDN1, FPR2, NPHS1, TES, VNN1, SOCS3, MT1M, PPBP, GLDN, ADGRE1, KRT18, LCN10, AQP4, ADAMTS4, MAS1, LRRN4CL, SLC47A1, C1orf87, SLC26A7, KRT5, MAP3K8, BPI, CD180, NID1, COL6A3, KLHDC7A, SCNN1A, IL17RB, SMIM10L1, C1R, RUNX1, TWIST1, SPMIP3, MT1E, FCER2, PPP1R14A, CLEC7A, GPX8, MAP1LC3C, HIF3A, CD209, TNFRSF11B, FYB1, SIX6, TRIP10, MPZL2, ELF4, ADAM28, OTOS, EMP1, ALX4, LRRC25, HSPA6, FCGR2A, VENTX, EGFLAM, TMEM125, OSR1, KREMEN2, GPSM3, TFAP2C, FGR, STX11, SEMA3D, DNASE1L3, TPD52L1, MMP9, NCF2, FBLN1, TH, CST7, MMRN1, WDR49, C1QC, ECEL1, TRIM5, CDC50B, MT1X, RNASE3, PDK4, CLEC12A, OLAH, MYBPH, SOST, GPR84, TYROBP, ANGPTL5, KLHL6, LRG1, CSF1R, RNASE2, IQGAP2, STEAP4, AZGP1, IL7R, SLC22A2, RGS1, C3AR1, PERP, PLA1A, CEACAM4, TNFAIP3, FCGR2B, GJA1, ADTRP, ATOH8, CLIC1, APLNR, NUPR1, ECM2, MS4A7, HTR2C, COL1A1, APOBEC3A, ACKR3, HOXD13, IRF8, TEX15, FAM167B, SMAGP, WWTR1, TMEM100, HOXC13, LAPTM5, CLDN16, MS4A6A, SCGB1D2, SECTM1, PLSCR4, APOL4, SLC14A1, ITGA10, MS4A14, VSIG8, MT1F, SLCO4A1, IRAK3, DCN, TMT1B, BCL2A1, CTSS, PARD3, ZIC2, HK3, JCHAIN, PRELP, CCDC177, ADGRG2, CXCL5, FOLR3, TLX1, CD86, SETSIP, TLR8, MLPH, MNX1, BNC2, CCR5, CSF2RB, DDIT4L, LY96, HOXD10, GLI1, SNX20, GPCPD1, GPR183, AOX1, SLC52A3, PDGFD, CD14, MT1H, KCNJ15, IL17REL, RANBP3L, NEDD4, KRT7, HSD3B1
Column: pone.0144398.s007.xlsx-TableS2-gene_ID
Caption: BA9 region of the prefrontal cortex. The list of all 961 DEGs is in **S2 Table**  List of 961 differentially expressed genes.SE: Standard error.(XLSX)  Click here for additional data file

Genes (244): WNT7B, MMP14, TNFRSF10D, PRKACB, NR4A1, RNASE3, SLC5A1, LILRA5, NFKBIA, CXCR1, LBP, WNT11, PLAU, TLR8, IRF8, CCL2, RUNX1, C1QC, CHAD, GLI2, ANK3, PAK6, MT1G, HCK, RAPGEF6, BMP5, HRAS, SERPINA1, FPR1, PDE4D, TUBB3, PIK3R1, CFH, NOD2, LILRA2, TLR2, C1R, MT1E, MT1X, GNG11, C5AR1, KDR, FCGR3B, HLA-DMB, RAC3, MT1H, CD209, ITGB2, YAP1, FCGR3A, MAPK12, HLA-DRB1, PTGER2, H2AC8, EGLN3, HSPB1, AGRN, PRLR, VEGFA, CLEC7A, F13A1, PARD3, TLX1, CR1, DDIT4, WNT5B, GYPC, WTIP, CLEC4E, BMP4, AGTR1, CDH1, WNT6, TIAM1, BCL2A1, ACTB, COL2A1, C1QB, CCL26, CSF2RB, BDKRB1, ANGPT2, BID, PIK3AP1, FCGR2C, FPR2, CASP1, HCLS1, MMP2, TNC, CCR9, MC1R, CXCL1, COL1A2, EDN1, HLA-DQA1, ACTG1, ADRA1D, CXCR2, FZD2, IL18RAP, PRKX, EFNA4, GRIN3B, NGFR, NCF2, SGK1, HOXA11, AR, LAMA1, FGR, HLA-DRA, PRKD2, AJUBA, PTGER3, ACKR3, PDGFD, F2R, LILRB3, SYK, FCAR, IL2RG, SPHK1, KRT18, FCER1G, BMP7, IL1R1, IL7R, TEAD4, COL6A3, HSPA6, C4B, TNFRSF11B, CTNNA1, IL17RB, VAV2, BIRC5, TNFRSF1B, TLR7, MLH1, NCF4, MT1M, PLCB2, SERPINA5, CAMK2B, CEBPA, FCGR2A, PRKD3, POMC, TLR6, CTSS, VCAM1, TLR4, TUBAL3, PDE1A, TEAD2, LY96, CCR5, CDC37, COL5A1, VEGFC, CXCR4, HSPA1A, CDK2, IL18, HGF, SERPIND1, EDNRA, CYBRD1, LAMC3, CREB3L1, ARHGEF12, LHCGR, HOXA10, APC2, C1QA, C3AR1, CXCL5, CCR1, CFTR, SLC11A1, P2RY1, NOS3, LILRB2, EGLN2, IL9, TNFAIP3, SIX1, WWTR1, GNA14, IL1R2, FN1, ANGPT1, PPBP, NFATC1, EPHA2, CSF1R, BMP6, TIMP3, H2BC5, TSLP, ARNT2, SOCS3, FGF2, TFPI, TSHR, MT2A, TGFA, NUPR1, TLR5, BCL6, WNT4, MAP3K8, OSMR, GPC3, C7, TYROBP, BDKRB2, ITGA10, IL4R, CD86, GADD45B, DOCK2, CFI, NFKB2, TNFRSF12A, TLR1, FOS, ITGB4, MMP9, MT1F, FCGR2B, MRC1, IL18R1, CYBB, COL1A1, PLD2, DLG2, CXCL6, RARA, LILRB5, RASGRP2, CD14, MT1A
Column: pone.0144398.s012.xlsx-Table_S7-gene_symbol
Caption: on the annotation in KEGG database. All genes in significant pathways are summarized in **S7 Table**  List of genes enriched in detected pathways.(XLSX)  Click here for additional data file

Paper: PMC4670094
